Paper: PMC12025135
Gene lists read by software from the paper's tables and supplementary files (Rummagene). Names were converted to human gene symbols, whatever the organism studied; row order is not kept.

Column: biomolecules-15-00572.nxml-Table_3-Target_Gene; biomolecules-15-00572.nxml-Table_4-Target_Gene
Genes (8): PFKFB3, LDHA, SLC2A2, PFKFB1, PKM, IRS1, IRS2, GCK
